Paper: PMC11332386 (part 1 of 3)
Source: Rummagene, which extracts columns of genes from supplementary tables. Genes are given as human symbols even where the study used another organism, and not in the table's order.

Column: peerj-12-17213-s008.xlsx-B-logFC
Genes (2229): CTLA4, ISLR, KIT, LRRCC1, KLK1, RNF5, REP15, MARVELD3, PDZK1IP1, PAM, C4B, DERL3, CD274, CENPV, CLYBL, ID2, ACACB, STX11, COL6A3, APOL2, STPG1, H4C13, PDE6A, GNG11, SVOPL, MMP19, STX3, CLDN1, NCKAP1L, LDLRAD3, CXCL1, SLAMF8, STAT4, HNF4A, OPN3, FLT1, SCD, RIPK2, DUOXA2, MEFV, SLC6A9, HM13, NR4A2, PRKN, ARHGAP29, TIMP1, CHPF, NRP2, PTPN13, SELENOM, GUCY1B1, LIMS1, MLKL, CD109, SKIL, HLA-DQB1, GPX8, PTGR1, PAPPA, HSD17B3, UGT1A1, NR1H4, ZNF844, PTP4A3, SRGAP2, GJA5, USH1C, RNF24, OCRL, PI3, UGDH, ETNK1, RNF157, GLB1L2, TCP11L1, AGTRAP, PLAT, PROM1, BTN3A3, PPARGC1A, SERPINA1, HOOK1, CLN5, POU2AF2, DENND4C, CLDN23, OLFML2B, SLPI, CA12, PDE8A, SERPINE2, SLC16A14, ADAM9, TM6SF2, PRLR, GRK3, CCDC88A, ETHE1, TFCP2L1, PGAP3, JAM3, ABCA13, SLC7A7, MT1M, LRP8, TRPV3, CORO1A, SLAMF7, SLC44A1, ABHD3, TK1, HMGA2, ENKUR, GRTP1, AHNAK2, RNF152, ADCY9, DDC, REL, SNX10, TRIB1, USP2, TMEM258, PRXL2C, S100A4, FLI1, SERPINB3, TNS4, TSHZ2, LOXL2, PTGDR, PLTP, PLXNC1, CD84, RRM2, CPEB3, SELL, JAK3, EFCAB5, CCL2, IRF4, MTHFD2, S100A8, ST3GAL4, SLC46A1, CYP4F12, CES2, ARHGEF37, QKI, SEPSECS, SLC23A1, SPON2, ITK, FRY, CCL18, TEK, HMGCR, CD276, SELENBP1, IRS1, PLEKHS1, SCIN, IL7R, PPP1R36, SLC15A3, PRKG2, LCMT1, IRAK2, ADGRF1, GALNT12, RASSF5, TMIGD1, PANX1, CD2, DUSP6, RAMP2, ZG16, GULP1, MYO1D, CEP128, EFEMP1, CYP2C19, EGR3, NBEAL1, TRABD2A, AQP7, CXCL2, BDH1, SLC6A19, CNTFR, ACOT8, ATP8A1, RNF135, C5orf63, PLEKHH1, ZNF816-ZNF321P, LYVE1, HLA-DQA1, NDUFA5, PECAM1, SLC35D2, CHP2, CHN1, PLA2G12B, PPARG, ENC1, UCP2, TNFAIP6, ZNF577, BCL2A1, TMEM109, SLC22A23, PRKCB, AMY2B, RPS6KA2, ADAMTS9, CCDC89, DAPK2, TRIB2, CASP10, ZNF215, PAG1, TASL, EFEMP2, SLAMF1, AQP3, GIMAP1-GIMAP5, MCTP1, PFKFB2, LRRC1, KCND3, TIPARP, CARD11, GRB10, SSR1, PAPSS2, LRRN2, PIWIL4, OCLN, CD163, PFKFB3, HOXB5, CLMN, CPVL, CD79A, IER3, AHR, OSBPL11, GREM1, CYP2J2, PALS1, ANKS4B, MMRN1, B4GALNT2, CD3G, SLC26A3, MRC2, TAPBP, ANKDD1B, HAVCR1, MYCBP2, CD44, RHBDF2, DEFB4B, HID1, SERPING1, GRK5, WARS1, AREG, HSP90B1, NDUFB5, ACKR1, CLMP, HOXA5, PLIN2, CA1, COL4A1, THSD7A, CARD6, MAOA, ADGRE3, IMPA2, EGR2, CD93, HECW2, PDP1, HINFP, DPYSL3, ZG16B, EPB41L1, CCNJL, ARPIN-AP3S2, FGFR1, SDC3, ADGRA2, MFGE8, SPR, CD68, DEPDC7, BGN, THEMIS2, PIP4P2, UBE2S, MPC2, C9orf152, HSDL2, TMEM45A, CXCL3, HTR1D, FBXL20, EPB41L4A, CAV2, OR2A7, NGEF, BCL3, ACVR1C, FADS2, TST, COL1A2, TMEM154, GBP1, LAX1, LYZ, SDR16C5, ACSL4, FZD5, SGK2, NMUR2, ALPL, RNF125, BTN3A1, LRP4, CFH, GIPC2, ARHGAP24, NAP1L2, ADD3, CNST, APOL3, ZEB1, ZNF415, MYH10, MAP4K4, ATP13A4, NCALD, KCNN3, SLAMF6, APPL2, SLC1A4, EHD3, ARHGEF6, DYRK2, ST3GAL1, PDZK1, SLC2A14, PNP, ALCAM, MTM1, CACNA2D1, ETFDH, SRM, MTMR11, PRRX1, CDX2, ITGB2, ESRP1, TNFRSF9, ARHGAP35, CCL4L2, RNF122, LAMB2, TMEM184B, TMEM92, CASP1, KDR, H3C6, MME, KRT7, ZNF532, ADA2, COL5A2, CMTM3, PDCD4, SH3BGRL2, SLC25A23, SLC25A4, SPINK4, BCL2L10, WNT5A, PARVG, SAMD9L, BMP3, VWA1, ICAM3, KCNK5, ADAMTS4, PIGZ, ECH1, AKIRIN2, CD5, DENND3, GFUS, SLC36A1, SOD2, CCL19, LAMC1, STX2, HEPACAM2, AUH, MAGED2, PLA2G10, HTRA1, ABCA12, FUCA1, CLCA4, UBD, PIK3AP1, NFE2L3, EPB41L3, JAM2, SLC12A4, SFMBT2, HCAR2, NXPE2, ZNF814, STXBP1, CRYAB, TRERF1, FASTKD1, TNFRSF12A, GLRA2, CYP4X1, ENPP2, MCUB, DOCK11, MZB1, ETFA, MIER3, MAP4K1, SLC25A33, KDELR3, CCL3, GRAMD1C, LYRM7, DKK1, STEAP4, CDKN2B, ADM, LPGAT1, ACER2, KLHL6, DNAJB11, RFTN1, GZMK, CP, SYT11, KNG1, PPP1R14C, NOS2, PLAU, MT1G, ACVR2A, ITGAX, ERRFI1, IHH, CITED2, PREX1, GUCY1A1, FZD3, SCNN1G, MAB21L3, SLC3A1, IKZF3, BCL6B, HBEGF, CD3D, GEM, SYVN1, NOTCH3, TRIM29, MID2, SLCO1B3, FABP2, RIMKLA, LAPTM5, SLCO3A1, ZSWIM5, FEZ1, EXPH5, FFAR2, ABCC1, CASD1, C2, INPP5D, GPC6, SACS, IL2RA, NID1, GMPR, ZCCHC14, ACSF2, LRRC75A, IKBIP, P2RY10, EMP3, PAQR5, KIF16B, CTSH, TMED6, ARMCX2, SRGN, SAMHD1, ELK3, PLOD2, PTCH2, TIMP2, CCR6, PCCA, MPC1, APBB1IP, TCL1A, RASGRP3, MPND, REG4, SLC4A11, SNX2, RHOH, PTPRC, LILRA3, CDHR1, VSIG1, AQP8, ACTN1, TSPAN11, SVEP1, GBP5, PANK3, TSC22D3, KITLG, EMB, MTRES1, PTPN3, LGALS2, CEP70, PTGES, CMBL, G0S2, PYHIN1, LRRFIP2, PACS1, ARHGAP44, CXCL6, AOAH, NRIP1, CD160, TMEM209, FFAR4, CD82, SEMA6D, POLR2H, DDAH2, TBXAS1, SAA2-SAA4, SLC41A2, GSTA1, IL17RB, SLC27A4, FOXP2, NR5A2, CD37, SLC41A1, EHHADH, CDC25B, BIRC3, F3, CD69, CROT, ST8SIA4, GUCY2C, NTRK2, LTBP2, PRNP, CYTIP, TMEM171, ZYX, TPRG1L, HLA-DQA2, PLCB1, CCDC112, PARP9, TGFBR2, TGFA, TTC28, CYCS, ZNF768, PSME2, TSPAN6, IL3RA, SMPDL3B, BKGD, MUC1, HOXB6, SEMA4A, NETO2, PRAF2, TM4SF18, FCGR2B, ANO10, LRRC32, AKT3, ZSWIM3, FBXO32, SERPINB9, LRIG2, CYP2R1, ACSL1, MXI1, CCL20, RFTN2, IFI35, TGFB2, TRIM40, IL13RA2, AZGP1, MINPP1, GNA15, GPR155, SEPHS2, PXMP2, MT1HL1, PMEPA1, H4C3, NAPEPLD, SLC27A2, TNC, CLDN8, SH3PXD2B, PLCE1, AVIL, SAA2, PXDC1, AGMO, PLPP1, STOM, ME2, IL6R, RND1, SAMD13, PHGDH, UGT8, TMT1B, SLC39A6, SGCE, ARL4C, CHP1, PODXL, ABCG2, ENG, TMEM63C, ACOX2, NAT2, GHR, SLC17A8, DAPP1, EBF1, SRPX2, PLAUR, CD74, CHAC1, TCP11L2, TRIM16, ACOT11, P2RY13, CD55, ABCB11, AKR1B1, PYROXD1, NR4A1, NIBAN1, CALU, RAB8B, ROPN1L, AIFM3, PLEK, TCEA3, COL6A2, FCER1G, CHDH, SIK1, RCN1, HOXA4, UBE2L6, TIFA, DNAJC10, FHIP1A, SERPINB4, CCDC167, DOCK1, MAML3, NID2, EGR1, MR1, ADH1C, CYP7B1, PLK3, TSEN2, FMO5, FXYD3, CLSTN3, GXYLT2, IL1R1, MUC5B, IL18R1, ILDR1, NDUFS1, SEMA7A, LDB2, CRELD2, RGS2, NWD2, OTOP2, RAC2, OLFM1, ANXA1, PGRMC1, NXPE1, EMCN, PAQR8, ATP2B4, TP53INP2, GALM, DPY19L1, GSTM4, MIER1, REG3A, DEFA6, ZSCAN31, STK38, MYEOV, MICAL2, SLC16A6, CCDC80, CD40, C4BPB, KCNJ15, RIPOR1, SPINK1, TWSG1, TMEM71, CDH3, CSRNP1, NDUFB3, KRT6A, GRAMD1A, SYTL3, TIMP3, MMP7, HSPB8, FAR2, SLC20A2, FCMR, KIRREL1, SEC13, CXCL8, KLK10, HNF4G, TTC22, RNF213, IL33, HEG1, CDH6, PHYH, OSBPL1A, GZMB, ZNF608, CSGALNACT2, FGD5, PLAAT4, ADIRF, C1S, P2RY8, KLK6, HSPA13, HGF, HIGD1A, DEFA5, CCL3L3, PLCD3, DRAM1, FKBP11, SUOX, TNFRSF17, GYPC, CAPN9, CHKA, TMEM39A, CLEC1A, PLCL2, PDIA3, NT5DC2, PTPN21, FCGR1A, GLCCI1, NUCB2, GIMAP8, SLC38A4, VPS26C, TSHZ3, NEDD4L, NR3C2, SIRPB1, GBP2, SEMA5A, CD180, TNFSF8, TYROBP, TRPS1, PLVAP, BTNL8, FBLN5, NAALADL2, TPST1, SULT1A2, MEP1B, S100A11, ADARB1, CYP2S1, RNASE6, CSGALNACT1, FPR1, CEP135, ATF3, CFI, TIE1, CRIP2, NIPAL1, SLC16A9, LILRB3, ADAMTS1, IFI44, STX19, ANKH, LYN, FOSB, PTGR2, MOGAT2, AMT, CYSLTR1, SNX13, SLA, CDH5, CRAT, TLN2, GUCA2B, SDK1, MYO5A, NCS1, FMNL3, MFNG, PMM1, KPNA2, EIF4EBP2, CAT, SH3RF2, TMEM94, SLC7A11, DSG3, SPMIP4, NCKAP5, LILRA5, SLC30A10, TMEM170A, PALM2AKAP2, NNMT, PADI2, PRDX6, PPP1R3B, ADGRG3, CR1L, CXCR5, SPART, PML, ALDH1A2, TRAF1, PRR15L, ADA, PLA2R1, TMEM37, SCO1, RGS4, FBN1, LRG1, DUSP1, PRR5L, CMTM7, KLF7, RAPGEF4, CASP4, VSIG2, ADCY6, HIVEP2, CD52, EAF2, SLC10A5, COL5A1, EGFL6, PTK6, HSD17B2, IRF1, UGT2B10, IL1RN, MKKS, CCN1, THY1, SLC4A10, CIPC, OTC, DCN, GDF15, EPHX2, ADAM19, VTI1B, POU2AF1, SLC9B2, ADAMTS2, LPCAT3, SCUBE2, PDGFRA, CHST11, MYCT1, RAB17, ZC3H12A, TRAK2, ALDOB, TESK2, PRPS1, ATP9A, TFPI2, CHN2, COL6A1, LILRA1, LRPPRC, FGR, LY6E, CSF3R, MYO1F, AHCYL2, GAREM1, GDPD3, KCNAB2, GPCPD1, THBS2, CLCA1, PLXNA1, CPA3, IFNAR2, PNPLA4, FUT8, ABI3BP, UGT2B11, SHCBP1, MAGI3, BDH2, FCGR3A, CASP6, C5orf52, NHSL1, GIMAP4, DSE, FCRL3, SLC26A4, LRRC8C, MAP3K13, BTBD8, NAT8, IL18RAP, CHRNA1, ADGRA3, TLR2, IGFBP5, OTUB2, RAB34, FAM47E, MEP1A, SMARCA1, PSD3, ABCD3, PRKAB2, MMP2, CLIP2, POF1B, TAT, ENTPD1, SENP8, PIM2, UNC13D, XYLB, ALPI, RECQL, ERBB3, ELOVL5, ANGPTL2, ZNF763, MMP10, FIBIN, PDIA4, PLK2, PRKCH, NAAA, SPP1, TMEM38B, BSG, CALHM5, SATB2, ZNF383, SPA17, CHI3L2, GCNT2, STRBP, HLA-DRB5, PCSK6, SLC45A2, RBMS3, GPR65, SLC20A1, FRRS1, CGN, HDHD3, MGAT4B, REG1A, ABAT, LGI2, PSAT1, RMND5A, CNN2, PLXND1, PTGR3, MS4A8, SOCS1, LTF, GBA3, SORD, TJP3, RAPGEFL1, TMEM141, ARHGDIB, MUC4, PROK2, HOXA6, DUSP7, GLTP, RIPOR2, KGD4, HPGD, PITX2, AGRN, NPY1R, CHAD, LGALS1, PMP22, CD72, NIPSNAP2, KLHL8, ICAM2, AKAP1, MX2, S100A9, BRINP3, BTK, TUBAL3, TNFRSF10B, ATP11A, CNKSR3, SBNO2, LAMC2, HS3ST3B1, ERO1A, PTGFR, H2BC14, MRPL35, CSNK1E, FCN3, ANO9, ACO2, PLCD1, RGS5, ECT2, LRP6, CXCL16, FAT4, AFG3L2, LMCD1, LPIN1, SGIP1, LHFPL6, STRIP2, MSI2, CPEB4, ELL3, SMIM14, SH3BP5, RAB31, LSAMP, SPIRE2, KLHDC2, OSBPL8, CD27, MT1X, CALCRL, RDX, BANK1, KRT6B, CYP4F2, PRSS22, ERG, TREM1, NFKBIZ, LIPC, HLA-DRB1, PARP8, TTC38, PCK1, ADHFE1, MYO1A, TOM1L1, F2R, SLC16A7, GPR160, RNF103, RILPL2, REG1B, USP30, FCAR, TGFB1, HOXA2, EVI2A, TDO2, CAMK2N1, MTCL1, DQX1, ADH1A, FBXW7, C1R, PHLDA1, ZNF737, BICC1, KCNA3, HEBP1, SERPINB8, CPNE2, DEGS1, ATP1B3, MMUT, LCP1, CFTR, SNX30, VNN2, PHF7, CCDC68, LMTK2, MCMDC2, PTGS2, ERBB2, CCL21, KCNE3, AGPAT4, NDRG1, PCK2, CBFB, OAS3, IL24, HIBCH, MYC, FRMD1, TRHDE, AGFG2, CNIH4, EML1, ALDH1L2, TMEM156, LIPG, MAGI1, SCP2, LRRC31, HRCT1, TMEM204, LANCL3, CMKLR1, CREB3L3, SEC22C, MEDAG, BAG2, CXCL12, SMOX, LEAP2, OAS2, FERMT2, RHOJ, PPP2R3A, TNFSF13B, SLC22A4, INHBA, SHH, CXCR4, NAT1, SLC28A3, CLDN12, BPHL, PDHA1, THBD, HSD11B2, SLC6A14, VGLL3, CHI3L1, SERINC5, PLA2G7, FSTL1, BATF2, IFIT3, EAPP, BASP1, TLR6, DDIT4, MT1E, PCSK5, ROBO1, ZFP36, TMEM163, CELSR1, CTNNAL1, CES3, CD81, CHPT1, ACADM, TLCD3A, BTG2, MFAP4, PITPNC1, HLA-DMA, PBLD, KYNU, CCL11, PCSK1, LIAS, BHLHE40, CYP3A4, NCF4, CXCL10, FKBP10, QSOX1, GABRP, ZBTB7C, IFI44L, APCDD1, CD200, ART3, CPXM1, SLC25A34, TNFRSF1B, SDR42E1, TGFB3, TM4SF1, NPSR1, ROR2, FILIP1L, CYRIA, ARHGEF3, CA2, PDPN, CYTH4, OSMR, CNTN3, CD38, ADGRL2, FPR2, F5, SUGCT, STS, TPK1, SLC6A6, LCN2, UBE2A, SPATS2, CREBRF, ALOX5, PAPLN, SLC26A2, ZBP1, IDH2, HAPLN3, CALD1, PBX1, SLC35G1, HCK, ST6GAL2, PDK4, SLC7A5, TMEM220, TCN1, MCFD2, TRANK1, ME1, WWTR1, GPR132, BDKRB1, NFATC2, RSAD2, DOC2B, IL33R, GRAMD4, CLRN3, GPD1L, PTPRR, SOS2, RUNDC3B, GRAMD2B, MKRN1, ENPP1, CRISPLD2, INSC, NIPSNAP3A, LNX2, SLC35D1, DGKD, EPHA2, ZNF57, NAALADL1, ACOX1, EIF5A2, SEMA6A, GPX7, CAMK1D, TLR1, GON7, CASP5, SULF1, ITGB3, MOGAT3, DNAH7, ATP8B1, C4BPA, SLFN11, STC1, CDC42BPA, SAMSN1, LYPD6B, STAP1, CA4, STAP2, LRRK2, JUNB, MMP14, DAO, CTDSPL, WASL, OSM, NUDT7, NRN1, TENT5C, SEC11C, CCN4, RASSF2, FCGRT, CCDC146, GUCA2A, TMEM252, VCAN, C1QA, STAT1, TRPA1, GDA, BEST4, ANPEP, CAVIN3, IL6, DOCK2, FLVCR1, TTC9, EREG, GM2A, PHLDA2, ACOT13, CTSK, TNFRSF11B, CTSA, CLEC4E, MSN, MT1H, HCAR3, ZNF91, STING1, CCR4, SLC25A20, FCRL5, SPI1, ADGRG6, VAV1, TTPA, COL1A1, BTBD3, AIM2, HBB, DTHD1, CLEC6A, PRXL2A, ZNF493, ALDH18A1, FGF7, LY96, ACKR4, BMAL2, GABRA2, KCNG3, HSD3B2, OLFM4, MCOLN2, CAMK2D, PMFBP1, C9orf85, PRAP1, CRYL1, SLC9A7, MOXD1, PLEKHG1, ACSS2, SPOCK2, ITGAM, OXR1, ASTE1, SAA1, IER2, KMO, ACKR2, SCNN1B, TGFBI, CYP2B6, TACSTD2, ITPR1, MSC, ZNF681, GRINA, PUS10, HSD17B11, PMAIP1, AQP11, EDIL3, SPTLC3, TUSC3, DOCK8, GJC1, ASPHD2, BAG3, CD2AP, CEBPD, FBXO34, BPNT1, AEBP1, ACADS, MT2A, HLA-DMB, CLCN2, FAHD1, CXCL5, MMP1, STARD4, LZIC, SNX4, PTPRM, GIMAP6, TM4SF5, TFAP2C, HYCC1, AK3, SLC7A1, OVOL2, VCAM1, LIPH, NHERF1, PRDX4, ACTA2, FGFR3, NUAK2, CEMIP, CCL22, KRT20, EXOC6B, HSD3B1, PLD1, PFN2, GAL3ST1, CYB5R2, LILRB4, ARHGAP15, ENPP3, PIM3, ANXA6, CR1, EFNA5, TDP2, DISP2, STBD1, CA7, SLC1A1, CD34, RNF144B, XBP1, CLEC7A, A1CF, EYA2, ISX, MYLIP, PEX26, GLIPR1, FAM162A, COL14A1, CD4, CCDC69, AP1AR, NFKB2, IL21R, CXCL13, NR4A3, IQSEC1, FOS, SLC52A3, CKB, DEPTOR, C3, PPM1A, SLC4A4, BTLA, MAPDA, CCDC183, ARHGAP25, MMP9, ACAT1, PTPRF, TMEM98, CHRDL2, ABHD12B, XDH, HLA-DPB1, CLEC14A, TMEM177, C3AR1, ME3, SLC19A3, NABP1, PKIB, PLEKHG6, MBNL3, MTMR8, MMP3, CCL24, VDR, GMFG, PTAFR, UNC5CL, IGSF9, ZHX2, POSTN, CTSE, BNIP5, P2RX4, ZNF521, RFK, C5AR1, CD80, SLC16A1, S100B, HEATR5A, DUSP10, SRGAP2C, SLC9A2, PRR15, SERPINB5, LRRC19, BCAT2, SOCS3, FABP1, TMEM72, FABP3, GLT1D1, NLRP3, ALDH6A1, NAP1L1, SLC6A20, ICOS, SCN9A, CDK20, ERBIN, FAM171B, HSPA4L, DNAJC15, SLC37A2, NEDD4, WDFY4, CNNM2, NRP1, S100P, IGSF6, FMO4, ARRDC4, KCNJ2, MPI, CD83, NLRC5, PGCKA1, ANXA5, TMEM144, ETS2, BNIP3, SLC6A4, HLA-DRA, ANO6, EDN1, GCNT1, TAP1, PSMB9, ANXA3, TUBA1A, SLC28A2, SLC14A2, RHOU, GCOM1, MYORG, COL4A2, C1orf115, FER1L6, CCR7, CEP55, SERF1B, PRKACB, ANK3, PPARD, DUOX2, CSF2RA, LCP2, MNDA, PARP15, AKAP9, VLDLR, PRELID2, NCF2, SLAIN1, CD53, DUSP4, ABCC9, LAMA4, GPR183, MICU2, MAP1B, HOMER1, GPRC5B, VSIG10, CDHR2, C2CD5, CD226, NDUFB9, LILRB1, TRIM36, E2F5, RAB11FIP1, PDE3A, IL10RA, EDN3, SMOC2, COX5B, CEBPB, ATP23, IFI16, ZFP3, SPATA25, PGM3, ST3GAL5, SEC24D, RNF128, LGALS4, TFF1, GIMAP2, VSNL1, CDC14A, SESTD1, CNNM4, GPR137B, ZDHHC23, ATP10D, A2M, LILRB2, SLC16A4, CARD8, AGT, TNIK, HOXA7, RSPO3, FAM20C, TNFAIP2, HLA-DPA1, IP6K2, MAP3K6, PON3, ATOH1, JAML, GPA33, PDCD1LG2, ODC1, PEX11A, NDRG2, ALDH5A1, SMAP2, ARHGEF9, HADH, FGF2, RNFT1, IFITM3, CEP170, SLC2A3, FSCN1, GPR39, SUCLG2, RETSAT, ENDOD1, ACADSB, KLK7, SEC14L1, BST2, SULT1A1, CD177, PHOSPHO2, EDNRB, ANO5, HSPG2, GPR15LG, NR1I2, CXCL11, TAP2, SDHD, PHC3, NHEJ1, NFKBIA, FXYD5, ZDBF2, PCOLCE, ADGRL4, ITGA5, ZNF124, S100A12, NXPE3, MARVELD2, CPA6, STAT2, DPYD, RASGRP1, MAPRE3, PCDH18, RPS6KA6, SSTR1, ACSM3, ICAM1, SMPDL3A, C6orf136, KLHL5, ZFPM2, CCR1, PRKAR2B, AQP1, TXLNB, SYTL2, VWF, FLNA, APOBEC3B, KRCC1, COL12A1, APLNR, TMTC1, PIK3R5, PLXNA2, ABCA5, HIF1A, TAGAP, SETD9, CTSV, TSPAN7, PGM1, SELPLG, FN1, IRAK3, SDHB, NRG4, FAM13A, IL1B, PANK1, PIP4K2A, LUM, OSBPL3, KIAA0040, SLC39A5, CREB5, SRI, SPPL2A, DYSF, G6PC1, APOBEC3G, SLC43A3, COL15A1, TNF, HOXA3, PDIA5, UGT2A3, B3GALT1, DPP10, ZNF350, DDR2, PECR, CDHR5, P2RY1, CH25H, SLCO4A1, SETD7, ASPA, EPB41L5, F2RL2, EMP1, TMEM119, SPARC, TGM2, AP1S3, AKAP19, NUP188, SLC51B, FCGR2A, LGALSL, ITGAL, TLR10, ZNF429, PPP1R16B, SLC17A4, IGFBP7, PLOD1, PKIA, IL23R, RGS1, GPR84, SLC7A2, CGAS, MYO1G, EFNA1, SERPINE1, PLA1A, MMRN2, COTL1, GOLIM4, PHLPP2, HADHA, MEST, ARHGAP42, BCAS1, CREB3L2, WIPF1, GLRX, IL11, MAP2K6, GDPD2, SLC51A, SDC2, TSPAN18, GDE1, BCLAF3, MAPKAPK2, SCARA3, ADAMTS5, CD22, CEACAM7, IFNG, ADAMTSL1, IGSF3, MATN2, ITGA2, NUP210, SLC5A11, SLC38A5, CLEC4A, CCL4, NEK3, RMDN2, KRT12, AKR7L, PARP14, TNIP3, PTPRCAP, APOL1, HCLS1, GNA11, LDHD, ASRGL1, TRAF3IP3, ABCD2, PKM, PTGS1, SLC25A37, HYOU1, MPZL3, HADHB, SLC17A9, LRRC66, INPP5J, PRR16, MT1F, CLEC2D, DNAJB9, ATM, ELL2, CSF2RB, ENTPD5, S1PR1, BIN2, NQO2, ARHGAP31, AKR1B10, IFITM1, HLA-DQB2, CXCR1, MYBL2, XK, MASP1, VIL1, P2RY14, ARV1, COL3A1, TTYH3, GFPT2, EPC1, MBOAT1, PRDM1, ACP3, IDO1, EVI2B, KLC4, NRG1, XKR9, TRPM4, ZNF675, HNF1B, CST7, ASS1, VIM, PTPN14, PALMD, DOCK4, EHD2, ORAI2, TCF4, DIPK2B, CXCL9, NHERF4, HPGDS, SLC11A1, CAPN13, SRD5A3, TMC5, PIK3R3, SLC44A3, CLIC2, SLC23A3, XPNPEP2, ANTXR1, HMOX1, PDE4B, EDNRA, MT1A, MAST2, IKZF1, ITPKA, CCN2, RBMS1, ANKRD44, TSPAN5, LDLR, NMT2, SLC9A3, HHLA2, LBH, CAVIN1, IFI30, FSIP2, PLEKHG2, CFHR1, CAV1, SULT1B1, ARID5A, MSTO1, ZNF385D, ASAP1, TINAG, TRIM22, DMBT1, CXCR2, RBKS, SYTL4, PXDN, STRADB, NUDT12, ITGA8, HNMT, SERPINB7, TBC1D12, ERO1B, MPP7, MAGED1, SPNS2, CYYR1, SELE, ZNF704, TLCD4, TCIM, CYBB, LPCAT1, LAMP3, IL6ST, PCDH20, ADH6, ACAA2, ANLN, IFITM2, CD48, DNAI4, CATSPERB, ARL14, ARHGAP9, VIPR1, SLC5A1, NCOA7, SP140, SERPINF1, UGP2, SCIMP, PLAAT2, ADAM12, SLC30A4, RIDA, OVOL1, TRPM6, C1orf210, CPT2, TNFAIP8, MAP3K20, FADS1, RBPMS, ANGPTL4, IL1RAP, RAVER2, CD28, RHOB, MPV17L, LDHB, CFB, FNIP2, PLSCR4, IQGAP2, ZNF439, TMCC3, FCRLA, FYN, BCL2L14, CYP27A1, ABCB1, PDE10A, FMOD, CDC6, DHRS11, WSCD1, TMEM236, TLR4, PDGFRB, HLA-DRB3, SGMS1, CLDN2, IFI6, PLEKHO1, TESC, DENND5A, MS4A12, GJA1, MGP, TMT1A, BUB1, NXPE4, EPB41L4B, MXRA5, FBXO16, SLC5A12, COBL, PKDCC, SERPINA3, PCDH17, RBP2, INTS6L, THRB, MS4A10, RNF14, HTR4, FRK, GRAMD2A, CADM1, TMEM131L, DEFB1, AQP9, FAIM2, TMCO1, HLA-DOB, ANKRD22, ATP8B2, TMEM106A, MIF, SLC22A5, PI15, AKR1C3, JAK2, FGFR2, SUCLG1, ARFGAP3, ETS1, CMTM4, XAF1, SLFN5, CNGA1, GLI3, SECTM1, CLU, HECTD3, GLT8D2, LETM1, CR2, MAML2, NAMPT, JAZF1, HYKK, IYD, TMEM165, MCAM, FCN1, FDCSP, LEF1, PGM2L1, LOX, GGT5, ADGRE2, PDE5A, TMEM9B, SHISA5, MPDZ, ZEB2, NDUFA2, SLFN13, IL1A, FLVCR2, MRPL34, ADGRF5, CNTN4, BACE2, RAB4A, DTX4, ASB13, GBA2, ENTPD8, MS4A1, FMNL1, SPCS3, ATP2B1, IFT74, CWH43, MOCS1, RAB23, SELP, CPT1A, SPHK1, IFT57, LMAN1, NRCAM, PLA2G2A, CPM, PLCB4, ELMO1, HHEX, FST, CHST15, MFSD2A, PDK2, CDKL1, ST3GAL2, CCDC3, CDH17, RASGRF2, VNN1, CDH11, AGMAT, CDK14, ZNF43, HMGCS2, THRA, PLS3, MMP12, PIP5K1B, COQ5, FAM20A, SPARCL1, NSUN3, PPP1R18, FAP, GNB4, MGAT4A, BCL6, GBP4, MACIR, RGCC, TFPI, MX1, NPY4R, SFXN1, GIMAP7, ANGPT2, NR6A1, SLC13A2, TRAF3IP2, ZNF480, ITGA4, SP110, CD86, BEST2

Column: peerj-12-17213-s008.xlsx-D-logFC
Genes (1594): DENND2B, OFD1, BCLAF3, GPX8, TSPAN11, CYP27A1, MZB1, ACP3, REP15, LRRN2, TIFA, SLC9A3, FN1, ALPL, ABCD2, LAMC1, GLDN, BACH2, LIPC, RNPC3, LBH, SCML1, CD93, MAOA, CORO1A, CYP4X1, PFKFB3, RAB8B, IFI44, MYCT1, CSTF2, GRAMD1C, GPRC5B, CCR4, BDH2, SLC5A1, PPARGC1A, UGT2A3, ABCC5, LSAMP, CA2, AP1AR, SLC7A5, CCDC80, SLC25A33, PALS1, GRAMD4, SLAMF1, RAB3D, LCP2, BSG, RETSAT, MPP7, LYN, STAT1, ME1, BOC, APBB3, PLK2, EMCN, RIDA, LZIC, MOGAT2, MMP9, TTYH3, CXCL8, MICA, HNMT, TMEM171, CD163L1, CD274, TSPAN7, SPNS2, HSD3B2, AKIRIN2, SERPINE1, COL12A1, STX11, TRIM22, AQP8, BANK1, RNF152, CD82, RDH5, CDH3, CD3D, KYNU, TMEM37, GLS, AREG, NKG7, PLD1, MMP3, BTNL8, MMP1, ATP2B1, CTAGE15, RIPOR2, FGFR2, SLC49A4, ADA2, CARD11, RAVER2, HDGFL3, SLC17A9, CARD6, NRN1, TESK2, HADHB, INPP5J, IL2RB, KLHL6, CD83, PRXL2A, ANGPT2, LRRC31, NCS1, PBLD, CXCL2, MNDA, PARP8, MAGI3, SMPDL3A, PDZK1, LYVE1, PPY, MASP1, DDX60L, RFTN1, ALDH18A1, CLDN12, PTPRS, SLC7A1, FLRT2, CYP2R1, C2, P2RY1, PCK1, C1S, DHRS9, ATP8B2, CEBPB, TMEM45A, PLEKHG6, HOOK1, NAT8, FKBP10, SCIN, ZNF675, GBP5, ZNF326, ADHFE1, PDE4B, NPIPA7, CASP6, PLA2G2A, CA4, S100A12, SDCBP2, MYEOV, KTN1, PITPNC1, FLVCR1, ST6GAL1, RBKS, CAVIN1, NCALD, CD276, CYP2C9, AGRN, SPATS2L, HLA-DRA, YBX2, ANKH, PLXND1, ARSJ, ADGRG6, CHI3L2, CYP4F2, THEMIS2, SLC9A7, TDRD7, CALU, SLC25A34, MS4A12, PUS10, HDHD3, TNS1, UBE2L6, SLC22A4, CDC42BPA, FDCSP, IFT74, ABCC1, CCL20, PLSCR3, C1R, C4orf33, GABRP, LIAS, BPNT1, ADAMTS1, P2RX4, IFT88, PDE8A, RASSF5, CXCL13, FERMT2, CADM1, SFXN5, SEMA6A, NR4A3, IRS1, CA1, TIGIT, ACSF2, CLDN2, ICAM2, PTPRC, ARHGAP42, CYCS, ACAA2, IFI16, PDP1, PPP1R18, EPC1, P2RY10, STING1, EBF1, CHST11, PAG1, GXYLT2, MAP3K20, ME3, PEA15, ADGRL4, DHRS11, ABCC9, ACADS, PLAAT2, DUSP7, AKR1B10, PDIA5, ZFPM2, FAM184B, RGS7BP, MMP14, LILRB1, GPR160, MSN, SLC16A4, GJA5, ARHGDIB, LAMP3, THBS2, MT1E, KDELR3, SLC28A3, CRYL1, SLC4A10, PFKFB2, CSF2RB, ATP23, SLC38A5, GDPD3, HLA-DRB1, PILRB, CD9, FIBIN, NOS2, ADARB1, PLEK, FBXO16, NUDT12, JAK3, LRRC1, CLK1, IL1RN, FGFR3, SFTPA2, DYSF, GLP2R, OR51E2, FABP2, LRP12, GIMAP1-GIMAP5, TRANK1, ZNF816-ZNF321P, HSD17B2, ICOS, POLR2H, ENTPD5, SLCO3A1, SULT1A1, CDKL1, MEP1B, CLDN1, MICU2, IFITM3, EAPP, PDZK1IP1, TGM2, FAM3C, PRELID3B, SERPINA3, SLC35D1, HOXA9, RAMP2, HSD17B11, EPHX2, ST3GAL5, DPYSL3, PADI2, EDNRA, NDUFA5, ACTA2, COL1A2, VNN1, ASS1, SERPINB7, MME, KCNG3, CXCL9, DUOXA2, HEPACAM2, ABCD3, INSL5, TNFAIP6, ACTG2, FKBP11, SLC22A5, CCL22, HSD17B3, PLCD1, NFATC2, ABCC3, AHCYL2, TMEM156, PLA1A, SLC36A1, ZNF320, ADAT2, SPAG9, IRAK3, MACIR, CD177, GDF15, TPRG1, MMRN1, SLC20A1, TCEA3, CYP4F12, ANKDD1B, AMACR, CDK14, EDN3, INPP5D, PGM2L1, PKIB, COTL1, GPR183, SLC26A4, CHST3, LANCL3, RMND5A, SLC17A4, CPEB3, LAMA4, SMAP2, SLC26A3, RAB23, SULT1B1, MYC, PAQR5, CLYBL, OTUB2, RMDN2, IDO1, AOAH, PEX11A, UBD, AGPAT4, STEAP4, C7, HHLA2, ANOS1, CD81, SLC16A1, ELK3, HCAR3, SLC15A2, ITGA5, MT1G, ENPP3, CTLA4, CHI3L1, CRTC3, CCL11, SEMA4A, RAB6B, SAA1, APPL2, SLC6A6, ABCB1, SRI, ACOX2, MEDAG, PALMD, FYN, ITGAL, ADGRA2, IFITM2, TREM1, NXPE2, LIX1L, FCGRT, MSI2, GMFB, GNA15, FER1L6, PEX26, HSPA13, SERF1B, TIMP3, SHISA5, LGALS3, ZNF789, ZHX2, PRDM1, KIF16B, KLK1, CHPF, SGMS1, ACVR1C, AZIN2, PACS1, ZNF217, MPC1, PLPP1, GPD1L, SECTM1, MTCL1, WDFY4, TMEM71, GNA11, NAPEPLD, FBLN5, PHYKPL, LAX1, IFNG, HEATR5A, GBP4, S1PR1, SIGLEC14, GPR174, PIP5K1B, FCRL5, ARHGAP15, CLCN4, TSEN2, PHYH, FEZ1, NID1, TPM2, PLA2G12B, ZFP3, MT1M, SIK1, CLU, TMEM92, MAFF, AMY2B, OSBPL1A, CH25H, COL15A1, HAS3, ITPKA, CD2AP, FLVCR2, SLC51A, PTCH2, PRKCH, GLIPR1, SMOX, CPT1B, CX3CL1, GEM, CYP39A1, BMAL2, GIPC2, KRT12, HOXA2, MIER3, PHLDA1, DSE, CAPN3, SLC9A2, SAA2, TUBAL3, SPART, CDKN2B, KMO, IGFBP7, TRPS1, OAS1, PLCE1, CTSE, FCGR3A, EFHC1, ACADM, ARID5B, PIK3R3, CNGA1, ZSCAN31, MGAT4A, TRPM6, PRR5L, IL3RA, STX3, ZNF737, ENG, GUCY1B1, ACACB, ASPHD2, CFB, HINFP, DAPP1, LPCAT3, DUOX2, HLA-DOB, TAGLN, NFKB2, ISX, EXOC6B, MT1F, HPGDS, MAGI1, HYCC1, IGFBP5, RERG, APOL3, SCUBE2, ACKR2, GREM1, ARFGAP3, SCD, CES3, SLC27A4, ENTPD1, CPB1, TRIM36, EFCAB5, TCP11L2, CNTN4, ADH6, JAM3, MAP4K1, RNF144B, GFPT2, WWTR1, POU2AF1, EML1, TSPAN5, ADGRE2, EMP1, IFI44L, MCTP1, ART3, PCOLCE, USP30, ANXA5, PML, AIFM3, TRIM31, GUCY1A1, ETNK1, SEC22C, KLK10, ABCB11, LLGL2, DIPK2B, C6orf136, LDHD, LENG8, STX19, PTPN13, NHERF1, PLEKHG2, PPARG, IFITM1, PPARD, MS4A8, P2RY8, AKAP1, ADH1C, EMP3, HLA-DRB3, HIF1A, EMB, DNAH7, CHRDL2, FAHD1, UGDH, TUBA1A, KCND3, CIPC, TLDC2, OSMR, ERG, KCNA3, IRF4, VGLL3, MRPS25, CMBL, DDX60, FUT8, DQX1, SEPSECS, RND1, PLXNA2, LDLRAD3, MAST2, GPT, SGK1, ARHGAP25, SRSF5, GIMAP4, CXCL3, SEC14L1, TGFB2, SETD9, P3H2, ABHD3, UBE2A, IL13RA2, EHD2, ORAI2, TINAG, ZZEF1, REG1A, BHLHE40, CTSV, ZNF57, CNST, DPP10, SNX13, SFRP2, DOCK1, APOL1, LRRC66, SEC24D, OPN3, ASAP1, PECAM1, CD3E, CSRNP1, PRXL2C, CROT, CAVIN3, AQP1, ISLR, CD72, TMEM72, TSPAN18, SH3PXD2B, ADAMTS4, BCL3, APOBEC3A, CYP2C19, PRKG2, CREB3L2, PKDCC, TNC, LRRC19, A1CF, SLC22A3, GYG2, CCN1, TGFA, USP2, CXCR2, AKT3, ACADSB, CLIP2, CXCL11, APLNR, IFIT3, C4B, INHBA, MYO1D, WARS1, BNC2, MUC1, CENATAC, SLC10A5, ELOVL5, SACS, ANO6, SDC3, SH2D7, CAV2, ERBIN, PIM2, ECHDC2, ZNF440, PYROXD1, DMTF1, ALDH1L2, ASPN, SERPINB9, TM6SF2, SNX30, RPS6KA6, LHFPL6, CLIP3, IQGAP2, PDIA4, HAVCR1, SLC6A20, RAC2, COL14A1, CATSPERB, SLC28A2, GPR39, SEPHS2, BAGE3, PRAP1, BTG2, SLC5A12, AVIL, NFE2L3, SMIM5, CDC14A, PRDX6, NIPSNAP3A, PDPN, NPIPB6, ACAT1, HMGN5, C2CD5, ZNF350, CNNM2, GPX7, HOXA3, DKK1, OXR1, OLFM4, CLCN2, SLAIN1, BST2, PMP22, FADS1, SAMD13, TMT1B, CEP170, ANXA6, RSRP1, CLEC6A, TSHZ2, SLC16A9, PLEKHA2, NBEAL1, MROH7, CHN2, S100A11, THRB, TAGAP, TMT1A, SATB2, LETM1, LYPD6B, CREB3L3, CCR6, CACNB3, LRP8, TNIP3, CHKA, FADS2, SLC7A2, AKAP19, CCR7, EGR3, KLF7, VWF, GRAMD2B, SLC35G1, SNX10, OSBPL8, SLC7A11, SELE, DENND5A, ADCK5, EXPH5, SLC51B, BNIP3, ZBED11, ABI3BP, SERPING1, MCUB, APOBEC3G, EPHA2, SLAMF6, FLNC, EFEMP2, CLCA1, CHAD, LCN2, ANKRD49, COL4A2, BMP7, PLA2R1, GCG, FMOD, PDK2, PTPRCAP, MCOLN2, ETV1, PCSK1, CGAS, EFNA1, PRPS1, VNN2, MAPRE3, IL1B, COL1A1, LGALS1, HMGCS2, CYTIP, OR11H1, SLC19A3, CHP2, MOCS1, CD69, DDC, LDLR, UNC5CL, FAM162A, MT1A, SEMA5A, GUCA2B, CALCRL, CD2, AICDA, ENGASE, PTPRR, GMPR, PLLP, VCAM1, TMEM63C, ZNF33B, C9orf85, SLC26A6, ENC1, QPCT, PTGDR, BMP3, CAPN9, FXYD5, PTGIS, FOSB, TMEM154, FCMR, ICAM1, MYOCD, FSTL1, PALM2AKAP2, NXPE3, DOCK11, MT1X, NAP1L2, GLB1L2, CCDC68, MFAP4, B4GALNT2, FAM177A1, HPGD, SLC16A2, CLMP, TRIM29, MMP2, NADSYN1, AQP9, CCN2, PRRX1, CD180, ADGRA3, GUCA2A, CEMIP, SLFN5, ETFDH, ZNF814, MKKS, RBPMS, KLRC4, SORD, TMCC3, PRELID2, EGR1, PTGDS, ARL14, RIPK2, GTPBP2, ANGPTL2, CD34, NAT2, SLA, GJA1, NPY1R, SLC3A1, ENPP1, RBMS1, RPS6KA2, SOD3, C1orf115, ACKR1, SELL, REG4, SYNPO2, MGP, ZNF257, OR14I1, SLC23A3, MTM1, ANPEP, BCL2A1, VPS13A, ZNF845, ABCA12, HOXB5, EPHA3, STXBP1, PLCD3, TEK, TRHDE, PIK3AP1, DOC2B, PMAIP1, SLCO4A1, CD44, PKM, MT-ND2, THY1, HOXB6, DUSP10, TPRG1L, PROK2, CA12, SF3B4, PREX1, CR2, IL1A, CNKSR3, CD19, PODXL, P2RY14, SLC39A5, CDH11, ANKRD40CL, RBMS3, TMEM65, STC1, GPC6, PTAFR, SLC26A2, ABRACL, TCF4, FLNA, EGR2, UST, GPX2, SEMA7A, XPNPEP2, SLC15A3, DUSP4, ARHGEF3, HOXA5, CFI, SPARC, CCNJL, ARHGEF37, SOCS3, IKZF1, FFAR2, HCAR2, PPP2R3A, TM4SF18, PTP4A3, PIGL, SULT1A2, CD79B, TFPI2, PDCD4, RUNDC3B, TTC28, SELENON, HMOX1, ACYP1, CDHR5, TMEM220, GJB3, CD5, TGFB3, TMEM236, DNAI4, PLVAP, EPB41L3, ADGRF5, SYT11, PPP1R14C, CA7, APOBEC3C, NRG4, PRR15L, SMARCA1, TLR1, SRD5A3, TLCD4, ABHD5, WFDC2, TMTC1, PMFBP1, RND3, SSTR2, PTPN14, TNFSF8, ZNF429, NXPE4, CEP70, GDPD2, CYYR1, MRPL35, PCCA, SLC43A3, CRIP2, PLS3, ABCG2, RHOH, GP1BA, ZNF117, NRXN3, ITGAX, NCOA7, ADAMTS9, ADM, RETNLB, TAT, BAG2, CDK5RAP3, NHEJ1, COL4A1, ARHGEF6, TST, F2RL2, PTGR1, PAM, TIMP1, WIPF1, ADAM19, CD3G, SLFN11, LYRM7, MTHFD2, S100A9, QSOX1, KANSL1L, SERPINB5, FCN3, TMEM47, KGD4, SELENOM, CCDC112, BEST4, PRSS22, FRY, ST3GAL1, RASGRP1, PHLPP2, FOXA2, TNFSF13B, LOXL2, AKR1C3, CTSK, HSPB8, SLC16A5, CAV1, EHHADH, ZNF844, TRPV3, GDA, LIPG, PMM1, BATF2, SPATA25, AKR7L, GCOM1, LUC7L3, LRRK2, SAA2-SAA4, COBL, SLC39A2, AFF3, MID2, H3C6, CYP7B1, AK1, FFAR4, MXRA5, UGP2, KRCC1, CXCL1, RIOK3, NHERF4, MTNR1A, MX2, CCDC146, PSAT1, SPCS3, VIPR1, NUDT7, FRMD1, DDAH2, SFXN1, XBP1, CRISPLD2, COX5B, ZNF577, SLC4A4, IGSF9, HIBCH, MGLL, CREB3L1, ALDH1A2, IKZF3, AFG3L2, EDN1, PTPRM, IER3, NNMT, ITGB3, SLC6A4, BTBD3, ZNF439, CST7, DGKD, ZC3H12A, NPIPA3, TDO2, IFI6, ZDHHC23, CD74, GALNT12, CHN1, CYP3A4, PLN, CR1L, CR1, PDHA1, CCL19, CYTH4, ETFA, NR4A2, CD38, TCP11L1, CFAP44, KCNE3, CD48, FPR1, PRKCB, PSD3, MGST3, MOXD1, RNFT1, ITGA2, IL33, CD27, PI3, PRELP, TMEM184B, ESAM, MCAM, MXI1, STRADB, TCN1, LY6E, AGT, ATP2B4, CDHR2, ODC1, KRT20, RAB17, MST1, CCDC69, RGS2, HVCN1, SLC23A1, SERPINB3, CDK20, IL21R, SLC25A20, SLC1A1, DNAJB9, TMEM106A, BCL6, CLEC4E, PDK4, TFPI, SLC2A14, CXCR4, C3, ATP8A1, HOXB13, HLA-DQB1, MR1, SUGCT, SLC30A4, CD37, TPK1, ACAA1, ZG16, BRINP3, CXCL17, SLC27A2, CD55, SLC16A14, CMAS, PCDH17, HLA-DMA, RGS1, PDGFRB, ELAPOR2, AGMAT, QKI, CDHR1, MYL9, HOXD12, FGFR1, TNFAIP8, PRR15, RGS5, KLHL5, RASSF6, ATF4, GZMK, UGT1A1, ACOX1, FAM171B, JAM2, NR1H4, S100A8, ACADVL, CD79A, DRAM1, HOXD13, NR1I2, PAPSS2, AKR1C2, LPIN3, KCNJ2, LILRA1, S100P, VIL1, CLCA4, GORAB, HEG1, C1orf198, DCN, CCDC14, RAB34, TTPA, PNISR, LRRFIP2, CHAC1, SETD7, CWH43, SDR16C5, HOXA7, RILPL2, SGK2, TDP2, TBXAS1, KITLG, SRM, C4BPB, AQP3, PRAC1, FOS, ETHE1, SPINK1, LILRB2, IL7R, ASTE1, WSCD1, SLC38A4, OASL, MAP3K6, TRIB1, MOGAT3, OTC, OTOP2, JUNB, NAT1, RNF122, IL17RB, APBB1IP, IQSEC1, KCNJ15, ARID5A, CPT2, APOBEC3B, NAALADL1, TAP1, TRIB2, HTR1D, NXPE1, SELP, FNIP2, E2F5, BGN, ARGLU1, KCNN3, MRGPRF, TRAT1, STK38, ARHGAP29, ZG16B, SLC2A3, KIRREL1, TRIM3, SVOPL, TMEM38B, NEK3, CDH5, CELSR1, GNG11, PLAU, FSIP2, HIGD1A, LPCAT1, SOCS1, MYO1A, C4BPA, IL1R1, PIGF, GLCCI1, ADGRL2, PMEPA1, ATP6V0D2, ZYX, CNTFR, PPP1R16B, CDH17, NAAA, CSF3R, KIAA0040, CCDC183, B3GNT7, FMNL3, FABP1, NID2, EVI2B, TMIGD1, HNF4G, MIER1, TMEM109, CNN2, CCDC3, GNAI1, FLT1, MMP10, ENPP2, C5orf63, ABCA5, ROR2, MSC, SPOCK2, UGT2B10, NT5C2, CCL2, DNAJB5, OLFM1, NIPAL1, HADHA, GBA2, TMEM204, MEP1A, TNFRSF9, FAM219B, CNTN3, AHNAK2, TNF, G0S2, EYA2, ACSS2, SP140, ADIRF, C1QTNF1, LGI2, APCDD1, SPMIP4, SP110, FCRLA, FMO4, EPHB4, ST3GAL4, LEAP2, CCL21, MUC5B, TMEM131L, CXCL16, ELL2, CASP4, MMP7, HSPA4L, EIF5A2, STS, SLC6A14, GSDMB, SLC41A1, TBC1D3B, TIA1, PRKAB2, ITPR1, TUSC3, MT1H, MTMR11, SHH, SCARA3, TCIM, GBA3, HAPLN3, DEPDC7, CYP2B6, NBPF8, GLI3, PHF7, PLA2G2D, NR4A1, MT-ND6, MARVELD3, CPT1A, NAA40, GPR65, ROCK2, SLC10A2, CCNL2, CENPT, NIBAN1, TBC1D3F, NEBL, USP17L15, SPARCL1, LIAT1, OAS2, SUCLG1, TESC, FLI1, COL6A3, HRCT1, IP6K2, CALHM5, CHST15, BTLA, INTS6L, TWSG1, RNF24, VSIG1, DDR2, BACE2, ZNF91, FGF2, PCSK5, OSBPL11, SLC17A8, SCN9A, B3GNT9, VLDLR, GPR137B, AEBP1, VILL, LTBP2, PDE6A, AKAP9, ANO9, FAM156B, PLIN2, GRK3, CRYAB, HSDL2, ETS1, ZNF823, HBB, NPSR1, PRAF2, SLPI, TNFRSF12A, CSRP2, RHOJ, ROBO1, LEF1, GULP1, SELENBP1, VSIG10, FBN1, FMO5, NUP210, OLFML2B, AMY2A, KCNK5, SLC45A2, REG1B, EHD3, FAIM2, SRGN, NFKBIZ, PIGZ, POU2AF2, RSAD2, LY6G5B, TGFB1, LEFTY1, BASP1, CYP3A5, ADCY6, RAB9A, RELL1, EPHB3, FSCN1, RSPO3, CXCR1, DNAH1, TMED6, LDOC1, SDR42E1, FASTKD1, ODF2L, SLC30A10, LUM, HGF, MAB21L3, CGN, ZRANB2, TLCD3A, COX7B, PHGDH, ME2, RHOU, CDK3, NT5DC3, P2RX5, FAM20A, AQP11, DAPK2, ATP1B3, CXCR5, NPIPB9, CCN4, PDLIM3, CTSH, MICAL2, ASRGL1, BEST2, SLC35D2, HOXA4, LTF, SLC20A2, HOXA6, GOLIM4, GCNT2, PLCB1, STBD1, TENT5C, FPR2, KDR, COL6A1, RUBCNL, FMNL1, LMTK2, SULF1, SLC7A8, KIT, GRB10, PTGS2, IL6, FZD3, SYTL2, ACSL4, ST3GAL2, RAPGEFL1, NEIL1, EFNA3, TLR10, MFAP5, BDH1, STAP2
